Paper: PMC10854066
Source: Rummagene, which extracts columns of genes from supplementary tables. Genes are given as human symbols even where the study used another organism, and not in the table's order.

Column: 12885_2023_Article_11665.nxml-Table_1-Gene
Genes (5): FMOD, VEGFA, FGF2, GAPDH, METTL3
